Paper: PMC9528985 (part 1 of 2)
Source: Rummagene, which extracts columns of genes from supplementary tables. Genes are given as human symbols even where the study used another organism, and not in the table's order.

Column: supp_gr.276591.122_Supplemental_Table_S6.xlsx-Ash1L_up-hgnc_symbol
Caption: Supplemental Material
Genes (185): SCAF8, ELL2, LYNX1, SPON1, GPR85, CEMIP, SKIC2, SLC39A14, DUSP8, SLC30A9, MCOLN1, ASL, CEP43, ARHGAP11A, ARID4B, H1-2, KCNC1, H3C8, SLC44A5, GLYCTK, GPR149, HTR2C, SH2D3C, AGO1, ARGLU1, CCNT1, NRP1, HOMEZ, SPRED3, SV2C, ATP9B, ELFN1, RREB1, NAP1L5, SV2B, PTGER1, WDR90, PCDHGA2, MGAT4C, AP1G2, KCNC3, KCNJ16, SLIT2, SEMA4A, GRP, YWHAH, SLIT3, SLC6A3, HCN1, LGI4, CC2D1B, TOGARAM2, VGF, FCGR2A, RESP18, NRROS, REM2, SMOC2, SLC17A6, ZNF551, PLEKHG5, STXBP2, PNCK, RBBP6, PCDH18, TRIM17, ANKRD52, COL25A1, ETV5, ATP8B2, KIAA0753, CAPN10, TSPOAP1, ACKR3, TP53INP1, CLCN6, ESRRG, OXTR, VAMP1, VMAC, MBLAC2, ADGRA1, LRRC45, VXN, LMTK1, FOXP2, NAP1L2, PTPRH, IL1RAP, CASR, MESD, PLCH1, PCDHGA11, PEAK1, ST6GALNAC5, FNDC9, TUBA4A, PDE1A, TSHZ2, HIP1R, WFS1, SEMA3C, H2AC25, PPIG, PKD1, ELMO3, COL11A2, DUSP3, NAP1L3, SCAI, FBF1, DENND11, UTP20, H2BC9, TMEM132D, ARRB1, SNAP29, SLC24A4, BAZ2B, SIPA1L1, BRINP1, PRDM15, CYP26B1, MINK1, BAIAP3, SCN5A, HS6ST2, RAPGEF6, FGF13, TMEM132A, JUN, MME, TIAM2, BLTP3A, DRD2, PIK3R3, RSRP1, SH3BGRL2, CHRNA7, RNF6, H2BC10, SEPTIN9, ADM, KLHL29, RASGRF1, LURAP1, ABCG1, ASPNAT, EXTL2, NTNG2, ADAMTS10, CD99L2, MARCHF6, VSTM2B, PRAG1, NRSN2, TRAK2, SRSF6, GLRA2, PRICKLE1, HLA-A, MYT1L, MC4R, ATOSB, SPTBN4, CD24, ST3GAL1, LRRN1, ACVR1C, PTPRN, RIN1, GRM7, NPTX1, CPTP, NEB, ZNF483, SH3D19, TMEM178A, ATP8A2, LYPD1, DYSF, SSTR3, RTEL1, PXDN, SHFL

Column: supp_gr.276591.122_Supplemental_Table_S6.xlsx-Chd8_up-hgnc_symbol
Caption: Supplemental Material
Genes (326): RBPJ, ITGA6, NEB, EAF1, CTNNA1, SORBS2, DSTN, RNF6, CHSY1, NEFH, PHKA1, TMC6, PTGS2, PALMD, CFAP90, PLAT, THRSP, SH3D19, SCAMP2, GDF9, ACAN, HSPB8, KRAS, PEX5L, TACC1, TIMP4, MFSD2A, NUP93, GCLM, MYO1E, KRT222, MICAL2, ASB7, COQ7, RHCG, TOGARAM2, PRSS35, CCNT1, MFAP3L, PAM, AMOTL1, CD38, ELL2, NOS1AP, GLRA3, LRP4, KRCC1, FAM163A, KIAA1191, ATXN1L, FLNC, TMOD1, OSMR, KRT9, FILIP1, UNC5C, SLC4A4, VIP, SERP1, PDLIM1, ACVR1C, TMCC1, KCNG4, ALKAL2, TRAPPC2, OXTR, GGNBP2, CCN3, ITGB1, CD44, KCTD15, SLC30A1, NAA16, MAP3K15, MTF2, CRTAP, SPRED3, PCYT1A, RFC4, GFAP, PTGS1, PTN, SLC1A2, ARHGEF26, DYNC1LI2, RIDA, MCC, DNAJC3, GPR149, TGFB1I1, ARHGAP6, KLHL20, NOL8, TPK1, KAT2B, LYRM1, MAPRE1, SCD, CNKSR2, PI15, MINDY2, PRPF40A, AOX1, EMILIN1, ITGB3, TACC3, ASPNAT, IKZF5, PTK2B, GSTM5, CDC27, ACTN1, TMED5, USP45, MT2A, H1-2, JCAD, ZBTB18, GPR37L1, ADM, TRPS1, TMTC2, RSPH4A, DENND11, SELENOP, KDM5A, TRIM56, FMO1, ST13, SPAAR, ECRG4, LXN, DRC1, NEK7, ATXN3, ALDOC, CROT, CEBPZ, ABCC4, DYSF, JUP, WDR25, CAMTA1, NIBAN1, AQP4, RNF169, TRIL, ADGRG6, IL34, KCNJ10, SUN2, MPHOSPH10, CENPQ, PRICKLE1, RSPO3, HMOX1, ITPRID2, PARM1, PLXDC2, MMAB, GSN, TAF4B, ATP8A2, TRIB2, ECE1, CST3, LRP8, TAGLN, ADGRF5, MOSPD1, TNN, CALCRL, FOXP2, NHERF1, IL13RA1, SAT1, NAF1, FMN2, MSN, DIO2, ZNF446, MAN1A1, PLEKHA1, AGT, SCAI, C4B, NSUN3, KCNAB1, RIN1, CDKL5, ID4, APOBR, FCRL5, CNN3, IL1RAP, PDLIM5, OSTN, CLDN12, KCNJ16, RGS14, HTR1A, ATP13A3, SEC14L2, NET1, SLCO1C1, SLC4A2, IQGAP2, SYNJ2, ZC3H12B, ANKRD50, PLEKHG1, PLA2G7, PAQR8, RTP2, KNOP1, MPDZ, TRAK2, ARHGAP31, JPH1, RPS6KA6, ANGPT1, RSPO2, DENND4A, MGLL, KDM8, PAPSS2, MAP2K1, GADD45A, LEPR, OPLAH, CDYL, GLP1R, CALD1, FCHSD1, FAM107A, CD24, ANGPTL2, GLYCTK, IQCJ-SCHIP1, TLR7, TPP2, S100B, LDLR, EDEM1, HSD11B1, PDCD11, LGI4, PDE1A, SERPINB1, SPAG5, ZBTB20, CAVIN3, SGMS2, MT1X, SRXN1, KLHL4, ENTPD7, CC2D1B, BHLHE22, SLC44A1, SPECC1, TNC, GPCPD1, OTUD1, CA8, GRAMD2B, TRDN, SLC5A7, SLC38A9, MASTL, EBF2, RHBDD1, ADGRE5, ZNF780A, CAST, WWTR1, SPART, C16orf46, EPAS1, KCNA4, IRAK2, HDAC9, SP4, HOPX, NES, KDM4C, CFAP251, COL9A3, HFE, LIMCH1, KRT10, SPSB1, CCDC3, RBM6, KLHL2, VGF, ABI3BP, GLI3, CELF1, ATOSB, MOB1A, ETV5, SLC7A11, ZNF646, INTS6, ADAMTS8, BOC, PACSIN2, ALDH1L1, DLG2, RAB40B, PHF20L1, MTF1, SLC39A14, ERCC6L2, ABHD3, PYGM, PPIG, SCRG1, TMEM47, F3, ZCWPW1, SENP2, DNAH10, SNAP29, PIK3R6

Column: supp_gr.276591.122_Supplemental_Table_S6.xlsx-Crebbp_up-hgnc_symbol
Caption: Supplemental Material
Genes (685): RNF216, LIPG, STX3, PPIG, CENPA, IKBKG, HOMEZ, PAIP1, ZNF707, HDAC1, BUB1B, SOCS6, NECAP2, MIA2, GPC2, FABP7, SCAF8, NBDY, MYT1, ZNF219, RPL7, ZNF12, SLC26A11, PHF20L1, UGT8, CLTB, EID1, GABARAPL2, CLP1, ATOSB, RAB22A, LMNB1, ESAM, PCDHGC3, PRICKLE1, SPATA31F1, NMRAL1, SLC37A3, U2SURP, DDO, MAP3K7, CRBN, AAR2, GPX8, NAB1, JPT2, PHACTR4, NECAP1, PCSK1, IFT46, CCND1, LIN7C, ELMO3, TRA2A, LSG1, EML3, NALCN, TIMELESS, RAB5B, ZNF646, DNAJC9, RAMAC, DNAJC8, NAPG, PDCL3, KRAS, CALCOCO1, PHF8, SMARCA5, AFG2A, TPX2, MOSPD1, RAB39B, GINS3, QTRT2, FIRRM, TYW1B, TEX9, AGGF1, PIP5K1A, UBE2J2, BAZ2B, ZSCAN29, WASHC2C, MPDU1, GXYLT1, PPIL4, KIF11, PLS3, CREBRF, OSTM1, MKI67, NUDT12, S1PR3, XRN1, TUSC2, ACADM, TTC27, CNTN6, SLC16A9, SKP1, VPS4B, SEMA6C, IKZF5, RBMX, EEIG1, KIAA1143, CCNT1, ZNF746, PSEN1, PCDHGA4, TRUB2, EIF3E, PDGFRA, HAUS2, ZMPSTE24, PPP4C, PRIM1, CMTR1, CKAP2L, TTC28, TOMM20, TNRC6B, RAPGEF6, DLGAP5, ZNF770, SNN, KNOP1, UBE2B, HIP1R, ST13, OSBPL8, G2E3, SERINC1, RRAGD, SPOP, MT2A, CHIC2, CAST, KANSL1, HEATR3, CHMP1A, MKNK2, ADAMTS10, RIC3, CCDC174, H3C8, CFLAR, HMGN2, KNL1, COL11A2, DNAJC24, NUSAP1, RAC1, HNRNPAB, STT3A, MT-ND4L, TRAPPC2, RPL29, ILF2, TLK1, SRSF7, FAABTP, ABL1, CCL25, ATAD5, UHRF1, PCLAF, MAP1LC3B, OTULIN, TMSB15B, H3-3B, TRIP6, TRIR, GAB1, CEBPZ, SP4, PCDHB4, SUMF1, CEP135, ETS1, VMAC, CHORDC1, SPRY2, TP53, RRM2, OGA, METTL6, CEP126, RPL5, CIRSR, NKAPD1, SNX4, FAM32A, GEMIN7, EXO1, P2RY1, MSANTD4, NDC80, MSRB1, SIKE1, DNAJB6, TSN, RPL6, GSX1, LPCAT1, ZNF618, STK24, EAF1, CCDC117, PRR11, PGD, ACTR6, TEAD1, HNRNPA1, SCCPDH, MYB, ARGLU1, TCEAL1, MED17, TLN1, INAVA, SMC4, THAP12, MT-ND2, KRT1, ZMYM4, ZNF563, LUC7L, TOP2A, PRPSAP2, INO80C, SNX17, CNOT9, H2AC25, SOX3, NAA16, MRPS11, ARL6IP6, DDX5, RPS7, SCYL2, GOLGA7, KDM5A, C14orf119, VWA5A, DNAJA1, RNF180, VPS26A, SART3, MAGEH1, GRIA4, WDTC1, ZNF235, AKIRIN1, ARHGEF18, SATB1, ZBTB10, SCAMP2, CCNA2, YBX1, FOXP2, PTGER1, NOVA1, EHD4, TOMM22, MT-ND5, RABGAP1, BLOC1S4, DUSP8, FBXO22, ZDHHC7, PCDHGB5, SNU13, TMF1, SLC39A10, SLC39A14, STAM2, SAP18, BLMH, KANSL3, ABCF1, OLIG2, BCLAF1, SF3B3, KCTD10, NIPSNAP2, KLHL15, GPX1, FGFBP3, RTEL1, PAWR, ANP32E, JADE2, CNN3, RPL7L1, ESCO1, TRAK2, SLC4A2, RPL14, FBRSL1, SUPT7L, MICU2, SGO1, ATG14, RGS4, SCG3, GIGYF2, CAND2, ECM2, PHTF2, DAG1, MYEF2, CTDSP2, SDCBP, RPS19, MT-ND4, SLC30A9, PRDX1, NBR1, NGRN, TFDP1, NDFIP1, ZNF740, NCAPH, CYB561, ARF1, RASSF1, COL5A2, TCF12, PDIA3, UBE2V2, CDK5RAP2, RPL37A, DZIP1L, GOLPH3L, PDK4, CSNK1E, PCDHGA3, GPR161, FAM76B, MTUS1, SKP2, MLLT1, URI1, GTF2IRD2B, PTCD3, NUDT21, LPO, UTP15, TLE4, TP53INP1, OSBPL11, WDR83OS, LRCH3, PEX39, HMGN1, MRPL20, COX7A2L, GPR17, MT-ATP8, CD99L2, TBC1D16, DDX39A, ALKBH8, POLR3F, TAX1BP3, CCNB1, ARHGAP18, SYDE1, GDF11, MLLT10, DHX9, ZNF251, LMTK1, GABPB2, VIM, USP37, GARNL3, ACOX3, GLO1, PRDM16, ENPP4, BECN1, CDC25A, RNF2, CLK2, PGR, TXNL4B, RNF6, SRSF6, TMSB10, FAM53C, OGN, DNAJC12, PSMD1, SHCBP1, BCAS1, ITPA, KIF21A, MITF, SNAP29, CREBL2, UBFD1, ERP44, TLK2, RPRM, SH3BGRL, RIMS2, BRIX1, ARID4A, ESF1, YTHDF2, MEST, RPL4, CDH2, OLIG1, DIXDC1, ANKRD45, GP1BB, TBC1D20, ZNF518B, HNRNPC, CDC20, AP1S3, TIMM29, SSB, PARD3, CDKN2C, TRIP4, CHP1, DDI2, CILK1, RFC3, BRD8, EEF1G, TBCA, RAB30, REST, SRSF3, RPS9, RPL39, COPA, ZNF443, LHFPL3, CWF19L2, MTCL2, CRK, POLE3, FOXO4, ATXN7L3B, ZNF551, WTAP, SERINC5, HARS2, CELF1, KAT2B, HMMR, GRAMD4, ACBD5, MME, PCMTD2, SOX10, SOCS7, TTF1, BUB1, OGFR, FAM184A, ORC1, TMEM132A, RBM3, DHX29, TMCC1, ZNF778, NOM1, PPWD1, SUN2, PAIP2, RPS27L, FBF1, MTF2, PPP1R7, SLC44A5, ZNF267, MLC1, H1-0, LUC7L3, GLYCTK, TBCEL, FUBP1, AJUBA, RLBP1, KMT5B, HNRNPA2B1, GPAA1, BEX2, ZNF433, TACC3, ANO3, MFAP1, OSTF1, NUP50, MCM5, ZC3H12C, ADCYAP1, ZNF799, CSPG4, PKD1, ATAD2, PANK2, FBXL3, FUBP3, ARCN1, SURF6, PPIL3, ZNF865, BZW1, PXN, SMARCA1, USP3, DHX36, TSG101, MRFAP1, MMACHC, RIOK2, HMGB3, MORC3, RIOK1, MCM7, GIGYF1, ELL2, DHX33, KAT6A, POLM, BNIP2, ZNF281, ANKRD52, MAN1A1, CAPZA1, BIRC5, H2BC11, DDX51, ENTPD7, HEXIM1, UBE2C, ELOF1, WDR43, DYNC2I1, TRDN, PNN, ASPM, KLF11, ZNF43, BRD1, DCAF8, KRR1, MELK, CCDC32, PRPF6, SOX21, PALS1, NOL8, CXCR4, ZNHIT3, KIF20A, CDCA3, GDF9, HNRNPA0, RETREG1, SELENOF, SHD, ZNF394, NDUFAF1, RYK, GTSE1, CLSPN, DDX49, UQCRHL, VAMP8, SPNS1, NKTR, LRRC26, PXDN, STEEP1, TAF7, RREB1, GNG10, CDK1, SRPK2, TUBB3, JUP, DTNA, RBBP6, ZNF274, CCDC167, FBXO5, MESD, TAOK3, PCDHGB4, CEP43, ZNF616, OAZ1, PRPF38A, KNSTRN, PDRG1, IBTK, C1GALT1C1, FOXM1, CRIPT, TBK1, GALR2, TTBK1, MTARC2, TUBGCP5, ZNF726, ZNF14, ZFHX4, RHOT2, CETN2, POLR3B, AP1G2, LZIC, COX19, PCDHGA9, TNRC6A, REM2, CNPPD1, RPS4Y1, WDCP, TDG, PIK3R4, ATXN3, CIP2A, PSMA1, RBM39, PTPN1, MLLT11, PRKAA1, ZBTB6, TUBB4A, NT5C, ELOA, DHX32, UTP11, PRP4K, KIAA1191, MT-CYB, USP6NL, CENPU, RPL9, RPL13A, ZBTB7A, HDAC2, KIF2C, RBBP5, PCDHGA7, CSTF2T, UROD, ZNF280B, ATXN1L, VBP1, WLS, ATP9B, MT-ND1, CARHSP1, NUF2, OTUD7B, AKAP12, ARID4B, CCNC, BBX, NAP1L5, BCAP31, GLMP, SEMA3C, CRKL, THRAP3, CDADC1, WDR26, CHTF18, POLD3, SLC16A8, EDNRB, KLHL12, WDR45

Column: supp_gr.276591.122_Supplemental_Table_S6.xlsx-Ehmt1_up-hgnc_symbol
Caption: Supplemental Material
Genes (809): RALY, TXLNA, ZFP90, MAPRE2, DEAF1, ANKRD52, PCDHGA12, TRPM3, SOX12, MMGT1, SYBU, ENOX1, MAPK8IP3, LASP1, CADM1, RAP2C, SBK1, GARNL3, ZCCHC12, CBX2, KLHL36, ST13, APC2, TBC1D20, NTNG1, VGLL4, IGSF9, PACC1, PCLAF, KNOP1, GJA3, ME1, CHKB, DDX17, ADCY6, DCUN1D2, LIN28B, NCAPD2, XYLT1, SOCS7, NEDD4L, SH2D3C, INA, NFATC3, GNA13, RBM6, ST3GAL5, WNT7B, TSPOAP1, ENTREP3, B3GALT2, TAX1BP3, PDCL, DGCR8, ZFTA, PHLDB1, KIAA0753, TMTC2, KIAA0408, SCN1A, SPOP, CCNB2, LIFR, BAZ2B, ZNF175, AQP11, NEO1, KCNA5, ETNK2, CELF4, DNAJB6, TBC1D16, KIF26A, H3C8, VKORC1L1, ZNF704, LUC7L3, SCAI, C2orf68, TICRR, MIGA1, SLX4, BRINP3, GAP43, REEP3, MGAT4B, PSKH1, SHROOM4, RPRM, SGO1, CCNA2, PLA2G4B, CASP2, CACNB3, BICDL1, MAPT, KIF11, CEP55, EPB41, FAM89B, ING1, NDC80, CALM2, MT-ND4L, VPS4B, MMP24, SEMA4F, MATCAP1, TUSC3, BCL11B, ST6GAL2, YEATS4, ZBTB5, CDCA2, ADD2, KMT5B, MAPK8, NES, SCD, PNLDC1, SGO2, TMEM230, RNF150, BMS1, CBARP, FLNA, GPRASP1, CDC7, CNTRL, PJA1, FOXM1, SPTBN2, PIMREG, SKA3, ACVR1B, FRMD4A, RHOB, MDGA1, WT1, BAZ2A, SEZ6, ATXN7L3B, NCAPH, EHD4, KNSTRN, ELK3, ERC1, CCND1, NPHP3, CACNG4, PRKACA, ZSWIM4, ULK1, NOVA1, GRIK3, SCN3B, IQCE, RAB8B, NEURL1, ZC3HAV1L, CETN3, CCDC184, SLF2, PIGM, TCAF1, JPT1, MOB1A, TAOK3, UHRF1, SMG1, LYPD1, DRAM2, PCDHGA6, TSPAN14, GABBR2, AKAP8, YBX2, TMCC1, SBNO2, TMEM184B, CMTR1, NR2C2, INPP4A, FAM117B, MELK, MTMR12, PRMT2, NT5DC3, BFSP1, KMT5C, NEGR1, ATP11B, CNTN2, VMAC, WDR82, ZMYM4, NAA40, ESRRG, PCNA, FEZF2, LRIG2, RAD21, ZFHX4, CENPB, AGAP3, HIVEP1, KCNJ10, NCALD, PDGFRA, ZNF275, PCP4, BARD1, FAM76B, KCTD10, MAGEH1, FTO, RWDD4, CHD5, REEP1, RNF152, CDC42EP2, GK5, NRP1, ZCCHC3, CENPU, CLK1, TUBB3, KDM2B, SREK1IP1, TRAK2, PDP1, ATAD2B, JUP, TBC1D24, TRIM32, ANKRD44, LIMCH1, CTNNB1, KAT6A, PRKCE, FAAP100, PCDHGA7, CPSF4, SCAMP2, PLA2G4E, PLEKHB2, C19orf44, SMPD3, GPR176, TBC1D8, TIMELESS, MT-CO1, PXDN, SPSB1, EVL, KLHL21, CELSR3, DYNLT1, SEMA7A, EID1, ZNF334, DDI2, RAB11B, TOGARAM2, SEMA4A, CFAP69, DYNC2I1, MTURN, ZNF703, USP35, LRRC56, FOXO1, ZNF664, TAF7, DOT1L, SCYL2, SPATA33, AGAP1, TCHH, MARCKSL1, WDR90, SLFN13, PKD1, ATOSB, RAVER1, ARHGAP29, CDT1, ZNF436, SOCS5, MCF2L, DYNC1I2, SLC25A18, A2M, ATAT1, JAG2, PCDHGB6, DGKQ, DNAJC28, TMEM132D, ZBTB6, BHLHE22, SLITRK3, GRAMD4, ELAVL3, CENATAC, PPIG, UBE2E3, RBM4B, CYB561, DBN1, COL28A1, RBMX, CDO1, SGSM1, FAM193B, QTRT2, ARL13B, MESD, PKNOX1, RRM1, ANGPTL2, SGMS2, ZFHX2, EEA1, CBFB, ZNF804A, STK35, ARMC2, DNAJC6, EPHA5, FMNL3, PTGER1, PIK3R1, ARRB1, RSRC2, TUBB4A, KMT2E, NAP1L2, DUSP22, XPO1, TBC1D14, RADIL, CLCN6, PHACTR3, GAB1, PBK, SPEG, PCDHGC3, DOCK9, ARL8A, RCAN2, PRP4K, ELK1, DAB1, BRWD1, DLGAP5, SP4, RALGPS1, CORO1C, FBXO5, DNER, RGMA, GNG7, NIN, PDZD2, NUSAP1, MLF1, CDK19, MTUS1, PCSK7, WDR6, OLIG1, SLC40A1, ARK2C, FAM184A, ARL6IP1, TLCD3A, EFNB2, KDM1B, ABCG1, ZBED4, NSUN5, ADORA1, TRIO, RPL5, ATXN1L, LMNB1, TOP2A, GPC2, MFSD11, AP1M1, STAT2, POFUT1, ATL1, ST6GALNAC6, CHST10, MAP3K7, SEMA6C, INSIG2, NEB, TLN1, PPIP5K2, HIP1R, KIF18B, CDCA3, TPX2, FUT9, POLD3, INTU, EPM2AIP1, KLF13, RSRP1, RBBP6, MAP3K4, DMRT2, RALGDS, BCL9, TUBB2B, NDN, DHX33, CBX5, RGS2, DZIP1, VPS72, SLC29A4, ZFP57, RRM2, HS3ST5, SYT1, DBNDD1, SEMA3C, DENND6B, MCM10, CKAP2L, SPECC1L, KANSL1, POU6F1, PCDHGA4, PLAGL2, MEF2C, TMC7, AMER3, IQGAP1, ARPC5, COL11A2, MECP2, LRP12, CHD3, ZNF281, PPFIA4, ADGRF5, CYTH3, STK24, SNAP29, XRCC2, RCOR1, PCDHGA3, SPPL2A, NUDT11, DTL, MTSS1, PLA2G5, TEDC1, SCAF8, BTBD9, ANKRD10, SMC4, PPP2R1B, FGF13, PEG10, SKP2, NSMF, BUB1B, HIVEP2, PRICKLE1, SERPINI1, SART3, ATP8A2, CASC3, ZNF771, SF3B3, RPRD1B, GANAB, SLC6A6, PIP5K1C, LRRC32, DNAH2, ARHGAP33, PCDHGA11, TMEFF2, B4GALT5, ADAM17, ADARB1, FAM114A2, ADCY1, PDIA3, SUGP2, ALDH1B1, MAP6, REM2, ESYT3, FBF1, MACROH2A2, KMT2C, GTF3C2, FBLIM1, NYNRIN, DTX4, CMTM6, SSTR1, INPP5D, ARHGAP23, SCMH1, ABLIM3, RNF44, ENC1, ASPH, AQR, RNF169, TAOK2, MMP2, EPHB1, CASR, ADCYAP1, GNAI3, CSRNP3, CCDC85A, RAD54B, COL15A1, CEMIP2, STMN1, LRATD1, ATP7B, MYC, LBH, RBPJ, HDAC7, AZIN1, GPD1L, CDR2L, TNRC6C, PRKX, ZNF287, LDLR, TRIB2, PAPOLG, CC2D1B, DNMT1, MCM5, MINPP1, CDKL5, KLHL3, SMC1A, TUBA1A, NPY1R, XPR1, EML1, ZDHHC7, GPR37, ZNF518B, HPCAL1, SOX5, BNIP5, LRP8, MKNK2, PCDH10, CDC20, DUSP8, HTR1A, ADM, UBE2D1, CSNK1E, ZNF521, RPS6KA6, BIRC5, GRK3, ZNF7, OLFM2, KIAA1191, PALM, NUP54, RSPRY1, POLE, PRKAR2A, CORO2A, DAAM1, CDH2, POLQ, ABL1, STT3A, SATB1, GNAQ, RTF1, GCDH, OBSCN, MCL1, ASPM, FLRT2, MTCL2, TK1, ELL2, CXXC4, KIF1B, SYNGR3, CAPN5, GDF9, ABCC8, SLC38A7, CNOT9, IL18BP, NPAT, SYAP1, TTF1, RREB1, YEATS2, RARA, DIPK2A, RABL6, HS3ST2, SERTAD4, ZNF280B, RYK, SCN3A, ATAD2, MT-CYB, EXO1, MLLT1, ANGEL2, ATP9B, OSBPL8, MME, PANK2, MT-ND4, C5orf24, SERINC5, DNAH5, RFX3, CDKN1A, SHISAL1, VAT1, POU3F2, MTCL1, STIM1, PROKR1, AP1G2, CYB5A, ARHGAP39, ARPP19, GPBP1L1, NUF2, CCNB1, PARM1, ATP2C1, CDH11, MAPRE1, PIGT, POC1B, FOXP2, RNF141, KIF21A, BRD2, FNIP2, LGR6, NOTCH1, PCNX4, CARHSP1, MAPK7, ANKS1A, SPIN1, PLXDC2, STARD9, CD24, TIRAP, DSTYK, EZH1, GINS2, NHSL3, ZFP41, PRR11, TUBB, CERT1, BCL2L1, UBE2C, DNAJC27, TRPV1, LIX1L, LMO3, GPR149, PNN, PSEN1, PRSS35, RCAN3, TLE3, RFWD3, VASH2, ZNF799, TBC1D25, MARVELD1, KCNH1, GPRASP2, RAC1, CHST15, ADO, BICRA, PCDHGA5, ZNF646, MYO9B, ADCY3, ARPC4, KCNC1, PCDH9, ANKRA2, KCNB1, FBN1, CDH8, NSUN3, TTC28, MNT, RGS4, ARGLU1, CHSY1, SMARCD1, CCDC82, FXYD6, DLGAP1, MEX3B, EFHD2, DDX51, TMEM98, VIM, FNBP1L, CHP1, NT5C3A, RFC5, CDCA8, PEAK1, FAT4, PARP8, DIXDC1, ST6GALNAC5, C1orf21, FAM133B, SOX10, EPAS1, BICD2, SDC3, MORC3, IMP4, CGN, IBTK, SNX16, SLC31A2, DPYSL5, HIF3A, MYT1L, PKD2L2, RAD51AP1, TTL, CHEK1, ULK2, NCAPG2, PTPN12, PRDM16, NCOA2, BMP6, PAK6, PPM1B, COL4A2, G2E3, CNPY1, MAST4, FEN1, KNL1, SCUBE3, IL17RD, SMARCD3, ZFP36L2, PLCXD3, YWHAG, UHMK1, MT-CO2, USP49, PSD, LONRF1, POLE3, CAST, PIP4K2B, C1orf198, WBP1L, PPFIBP1, MPLKIP, MKI67, MYH10, PAXIP1, PBX1, LCA5, ATP8B2, PCDH15, HADHB, DCP1A, RAPGEF6, CCNT1, ANKRD45, TMF1, ISLR2, PRX, EMSY, NREP, EPN1

Column: supp_gr.276591.122_Supplemental_Table_S6.xlsx-Nsd1_up-hgnc_symbol
Caption: Supplemental Material
Genes (700): RGS5, GFOD1, MAML3, GFM2, TNXB, PSD3, AMY2B, TRPM3, GPR4, SNAP29, RTKN2, ZFX, ALOX15B, PTPN1, PCDHGA8, GBP4, KIF18A, ARK2C, SCEL, PTGER4, FBXO34, ADCYAP1, RNFT1, ZNF23, CALM2, KIF23, PKDREJ, OPN3, MBP, CPA2, REM2, CSNK2A1, OOEP, ESCO1, NPTX2, ERCC6L, CDK1, GALNT15, PNMA3, SWAP70, VMP1, C9orf72, NEIL3, ZMYND8, NAB1, CSPG4, ARHGAP11A, SCNN1A, MAP3K13, RIN1, WNK4, DZIP1L, CXCL2, RHOBTB1, SCARF2, LCT, PLCH1, SLC5A5, NUSAP1, EFHC2, KNL1, MARVELD1, SCAI, ALKAL2, ABCG2, NFYB, GPNMB, NPAS4, NDST3, CC2D1B, ALOXE3, INPP5D, S1PR5, SART3, NCAPG2, LIPG, RGN, CCNB1, TM4SF5, MAOB, CALCRL, STARD4, RESP18, ASPH, INKA2, PEG10, HSPA9, ATIC, TPM2, OBSCN, CCN4, LGR6, NRG2, PCDH11X, NFATC2, DGKD, KLHL2, DLGAP5, PGPEP1L, SEMA3A, RASA1, XKR5, BCOR, MOSPD1, TAGLN, TXNRD1, MELK, VBP1, ZFP92, ZC3HAV1, R3HDM2, APTX, JCAD, MORC3, PLAT, DDX21, CENPO, RNF122, ZNF616, NUP93, HASPIN, CAMK2D, SLFN13, TTC27, DIRAS2, FOSL2, DDX50, PLCL1, DTL, RLBP1, ESAM, SLC35E3, HR, TIGD2, MYO1E, APOLD1, PYGL, FUT1, CAVIN1, CD59, SELENOV, PARVB, RNF144B, PIR, ARHGAP26, NOP9, ERF, MAN1A1, RRM2, NTNG2, PTGIS, MMACHC, RBPJL, CDCP1, C8orf88, NIBAN1, MCL1, CACNB4, TBC1D14, POLQ, ECRG4, CD83, MCM5, CFTR, MINK1, FLT4, SYNJ2, RRM1, SLC6A16, NRP1, PHYH, CNOT9, ICAM1, EAF1, ADAM9, TEKT5, MKI67, EIF2S1, YAE1, RYR1, ATAD2, KANK4, NCAPH, GTSE1, RAD21L1, USP37, DACH2, KNSTRN, BCL6B, ETV5, RPGRIP1, DGKG, RAD51AP2, FGL2, GRK5, NRIP2, RGS4, DRC1, MAP3K6, F12, HCN1, SCN11A, CYP51A1, NT5C1A, ANLN, TEC, APBA1, NOP14, ABL2, CD99L2, NFAM1, MEDAG, KLHL20, UHRF1, ATOSB, CD24, SPRY4, HIP1R, PTPN14, PCDHA10, TPH2, CFAP36, COL22A1, FAH, AURKA, SERPINI1, PTGS1, JPH2, ARID5B, TDRD9, SACK1D, TTF1, DYNC1LI2, KLF5, RSPO1, DUSP4, RASSF3, TMEM47, RAI14, FAR1, ACTR3B, PDE4C, CUBN, EPHB1, CIP2A, CFAP43, ZNF443, SGO2, EVPL, GREM2, ZBTB11, H2BC7, TBK1, RASGEF1B, ZBTB10, SPRED3, TMC6, ATP6V1C2, PRSS12, PAPLN, SLFN14, ADGRE5, HIVEP2, LHFPL5, BEST1, GPX3, PLEKHH2, TRAK2, UBE2T, CAST, DKKL1, GCLM, ANKRD50, KIF22, LRIF1, UPK3A, CIMIP5, IFNGR2, CHORDC1, KIF2C, LONRF1, MAPK14, ZNF433, F2RL2, KRT18, KRT222, ASPM, UST, HECW2, DLC1, TSPYL5, ARID4B, SRP54, GJB1, CAV2, DMRTB1, MICAL2, INTS6, MARCHF6, GUCY1A1, CIB2, BLTP3B, GNG4, ZBTB18, IARS1, CDCA8, RNF2, CDK6, WDR90, BHLHA9, AS3MT, SNAP25, ERO1A, TNRC6B, SLIT2, MST1R, NES, NALCN, PSD4, BRD2, SCG2, CDH12, SCN9A, TMF1, SHCBP1, TFR2, C1QTNF12, COL24A1, CXCL3, CLRN1, ACSL4, PCSK9, SRXN1, NDC80, NRSN2, THBS2, NKRF, TEAD1, HMMR, CPSF6, VPS4B, COL5A3, TRIB1, CCR10, RRAGD, LDAF1, ADAMTS4, TMC8, TMX1, IFRD1, ZCCHC2, PRR11, GAL3ST1, BFSP1, VGF, H2AC15, TP53INP1, CENPA, DNAH1, TOGARAM2, H2BC4, HEXIM2, CCNA2, SEPTIN9, IDO2, SEMA7A, LOXL4, TUBB6, CEP55, PCBD1, ARHGEF15, PROM2, SPRED2, PPIG, SERPING1, DUSP6, CRB2, TLR7, TRPM7, RBM20, CDCA2, DDX5, PPP3CB, DYNC2I1, IKZF5, MYO9B, GGNBP2, KIF11, MIA2, ATP4A, GSTT1, RNF6, STAT6, CDCA3, H2BC10, SOX4, MESD, PIK3R6, CTSZ, ASB16, PSME4, CLCN5, CENPQ, PI16, TACC3, NOS1, PPM1M, AKAP12, CRH, TRIM66, OGT, MAP9, POM121C, CCNT1, PAM, PTGS2, DEPDC1, ZWILCH, ICAM4, HROB, NAGS, LGALS1, S100A11, DGKB, FGF9, VAMP8, PFKP, TAPBPL, INSYN2A, MASTL, APLNR, PKP4, PCLAF, CKAP2L, REL, MSN, AVL9, RREB1, ANO3, CCDC9B, PNRC1, PCDH20, NPR2, APOBR, HDAC9, RAB27B, BDKRB2, CFAP58, KIF20B, IHO1, ZMAT3, EPS15, RNF169, NKAPD1, CKAP2, FRZB, JSRP1, KIF18B, MLXIPL, MATN4, ELAPOR2, ITGB6, ATXN7L3B, CD109, KCNJ3, FSBP, PIWIL1, ZNF648, DNAH2, SEMA3C, PAPPA2, ZNF764, CCDC15, GRAMD2A, BRINP1, CCDC50, MIS18BP1, DEUP1, TSPEAR, SSH3, PPP1R12B, NEDD4L, ADAM12, RECQL4, H3C8, AR, MYBL1, PPP1R14C, NABP1, BCL2, XPO1, FGF13, CD40, RHCG, MMP28, SOCS7, SLK, MACROD2, RGS13, H1-2, KITLG, CEP41, SH2D5, HSD17B12, CACNB2, PPP3R1, HUNK, TASP1, PARPBP, GABRQ, CDCA5, STAMBPL1, RRAD, DDIAS, ACSL5, COL5A2, KLF9, PDYN, SPRY2, CCND1, RASGRP1, FLNC, SPAAR, PAPPA, SIDT1, IQGAP2, DYSF, PBK, DUSP8, EIF1AX, PRICKLE1, GUCY2D, CASP1, ASPNAT, CDKL1, COL9A3, TENT5A, STK33, SLC17A8, EDA2R, ZAR1, ACAN, SLC10A4, LPO, TNFRSF11A, NUF2, VRK2, SAMD11, SLC2A9, BIRC5, PDCD11, TBATA, TAGLN2, TTC19, TBC1D16, PIMREG, DNAH5, KDM7A, KLHL4, REC8, LEFTY2, ASB4, FAM163A, DLGAP2, AKAP3, PLK1, ARHGAP42, VILL, PRSS41, KPNA2, RBM39, TEKT2, B3GALT2, MMAB, IFITM2, DLG2, TRMT9B, NLRX1, DSC1, GPD1L, HSD17B14, SACK1F, IRGQ, OSBPL8, GSTM2, IVNS1ABP, C3, COL9A1, TRIM17, MISP, ARHGAP27, LRP2BP, PPFIA2, SPDEF, CST6, USP29, KIF21A, PLIN2, ZNF248, ENKUR, RNPC3, SLC16A11, H2BC9, ARHGAP12, TCAF1, ARHGEF3, SHROOM3, PCDHGA6, SGO1, ZGRF1, AEBP1, EPS8L2, C1orf216, LUC7L3, CCDC167, HJV, FHIT, ANKRD11, GPR149, KRAS, CD248, CCNY, C11orf52, ZNF536, LGALS7B, GPCPD1, RPH3A, AHI1, TGFB1I1, PTH2R, SPTBN2, EME1, USPL1, ST13, SCN8A, PLPPR5, PRSS8, CATSPERG, BDNF, LGI1, UBE2C, MICAL1, GLA, ATF6, EIF3E, TPX2, COL9A2, AKR1B15, LAYN, MYOF, BUB1, PPP1R16B, UBXN2A, RELB, KIF20A, USP3, NR4A3, FOXM1, ACVR1C, PRC1, CDC20, HJURP, HAPLN4, HAPLN3, TOP2A, CAP2, CEMIP, SLC40A1, PCSK1, RAD54L, BUB1B, HOGA1, EFR3A, WLS, LRRC55, COL6A2, ADGRG6, NYX, STXBP4, OTOGL, CHST15, RPS6KA6, EGR4, TNFRSF10D, FAR2, FBXO17, FOXJ3, CENPI, G2E3, ECPAS, ZEB2, CCNB2, CAMK4, TRPA1, RSPO3, COL8A2, SGMS2, SLC39A14, ZMYM5, ROCK2

Column: supp_gr.276591.122_Supplemental_Table_S5.xlsx-Nsd1_down-hgnc_symbol
Caption: Supplemental Material
Genes (990): S100A16, PPP1CA, OTOF, MT-ND4, MARCHF2, SYN2, GPR137, CARHSP1, ATF5, C12orf57, KCNJ10, ZNF319, PATL1, SLC29A2, FAM241B, GPR146, SMOC1, PER3, PEA15, SCRG1, SDK2, NEUROD1, ACSS1, CIAPIN1, SLC38A3, FZD4, B3GNT2, HSPA1B, SYT3, DBI, RASA3, PLCB3, SLC25A42, PGBD5, TMEM108, GYS1, TUBG1, KCNG2, MRPS14, UBA52, TBL1X, SELENOP, GFRA2, MEGF8, ZHX3, NFYC, UNC119, SLC39A11, CCNYL1, CDH24, FKBP1B, CLDND1, KLHL5, NHERF1, CAPN5, VDAC3, PPP2R5C, LRRC20, CNDP2, TCF3, PSEN2, FSCN1, MRPL12, NECAB2, LAMTOR1, GPR139, UNC5B, MANEAL, ALKBH7, SCUBE1, CASKIN1, PLPPR2, MBD2, SMDT1, CBX6, PLD3, NASP, RFNG, ARFGAP3, FAAP100, STK11, HADH, PCBP3, WASF3, FN3KRP, NELL1, VSTM2B, PDK2, LAMA5, REEP3, PGP, SEPTIN8, LRRC3B, EPHX2, ARL2, HEPACAM, RIMS3, PRIM1, MAT2B, ADRA2A, H2AZ2, MAST1, SFT2D2, TAPBP, AKT3, GAS7, IGSF21, PLXNB1, CDH9, ARHGEF16, PAG1, RAVER2, DRAXIN, LRP11, SHISA4, MDGA1, TMEM234, RASAL1, SOAT1, GPR161, STARD3, ZFR2, WWOX, ATP6V1G2, BAK1, PRMT2IP, SLC2A3, CERS1, SLC43A2, SLC22A17, KCNAB3, VPS13A, SNTA1, VPS52, INTS3, S100PBP, S1PR1, MAZ, PORCN, SLA, CCNG2, B3GALT5, PLPP6, METTL9, ARMCX6, AGPAT3, FGFR1, WIZ, COCH, PAXX, PDGFRB, KCNC2, NCKAP5L, DBNDD1, G6PC3, DAD1, CASP3, MLYCD, ADORA2B, PDCD4, EFNB3, UBIAD1, SMUG1, CRABP1, CRLF1, SH3PXD2B, TIMP3, NIPAL3, GSTM5, SST, GJA1, MEGF11, PSD, RAB7A, PAQR4, MGAT4B, C1QTNF5, BTBD3, BTBD2, SULF2, SKI, SMAD3, ABHD3, NPTXR, SLF1, LHX6, TUBB4B, NKD1, SLC1A3, EHD3, FOLH1, ADGRA1, ABHD16A, MAP4K2, KCNIP1, ADAMTS15, ZNF219, GAL3ST4, RGS12, NAA40, PIAS3, EIF4A2, LPCAT4, ARL2BP, SEMA4F, NMRAL1, ZFTRAF1, LHFPL2, NCOA2, ZIC5, ZNF575, XTBD1, GOLM2, YDJC, CLMB, GPR6, DLK2, MRPL3, ADAMTS2, LYPD6B, MFSD12, TBC1D19, KIF1C, YBX2, COQ8A, GRIK4, ALAD, ALPL, KCNMA1, LIMK1, LAMTOR3, HEXB, MT-CO3, HYPK, TSPAN7, SIRT3, TTYH1, RHBDF1, SNU13, RCAN2, PLXNC1, CDC42EP2, RAD9A, RGCC, H3-3B, PPP6R3, CIB1, UBE2I, TPD52L1, GPRC5B, PNPO, TAC3, PAQR6, PCYOX1, IL4, RNF181, PCBP4, ANXA7, MYO10, VAT1L, CIAO2A, MMP24, DHRS1, TSC22D4, SH2B3, MT-CYB, AUP1, QDPR, PREX1, SPTLC1, MLLT1, DNAJA4, NBEAL2, CA2, NIT2, KLHL3, RPS6KA4, BACE1, ITPK1, FAIM2, DUSP23, TMC7, AMPH, TNS2, RTN4R, RPA2, COPS7B, MXI1, ADCK1, SEMA4D, SIAH2, C2CD3, CPNE6, NNT, VEGFD, RPL18A, SNX4, ZIC2, TIMP2, MDK, DRD2, SLC25A22, SLC15A2, HSD17B8, TCTN2, AFG3L2, RMI1, SIRPA, MAPK7, RHBDL1, LRTM2, PIEZO2, CDK5R1, MARCKS, LRRN1, CAV1, CXCL14, PTTG1, SELENOM, ARRDC4, DTX1, FAM131C, ATP1B2, HCN2, ELMO2, SYT6, HAGHL, IL3RA, RPS2, WNT16, FMC1, NXPH4, RHOF, METRN, CMTM3, SRM, IKZF4, WDR70, RNF215, EZR, AP3B2, MACROD1, REXO1, ABCB6, SEMA4G, NOTCH2, AK3, GRIN2D, COPZ1, TFEB, NKD2, GTF2I, SLC35F6, EDNRB, APPL2, DGCR6, ECH1, CCN3, ADAMTS12, YIPF3, GHITM, PEX26, SENP3, TRAPPC11, DOK4, MPC1, PIGS, ECI1, MAN2B2, GGT7, MEIS2, CSPG5, UBR4, DNM2, BORCS5, CHCHD10, ACO2, PPP1R18, JPH4, ATPAF1, B4GALT2, VEGFB, GRB14, PDF, CSK, METTL21A, MLC1, PRODH, NAA10, C12orf43, OLFM1, PAPSS2, NUDT16L1, NFS1, OPRD1, FEZ2, PYCR3, PGM1, FBXO10, FCGRT, SAMD1, CDC26, ANO10, STK32C, SLC7A2, RAPGEF3, PPP2R2C, CPD, FAM234A, ISCU, NDUFA11, SLC25A4, FAM174B, ALDH6A1, PNPLA2, FZD3, TMEM100, MED22, ALG9, CXCL12, WNT7A, TMEM184B, DAZAP2, MICALL1, ASB13, S1PR3, C2CD2, FADS1, FZR1, SH3BGRL3, TLCD4, TVP23A, RAD50, RGMA, PDE9A, ADCY3, ZHX1, MRPL53, RAC3, TOLLIP, CPAP, CBLB, NPLOC4, TAP1, ZDHHC22, SOX2, ATP1A2, NAT14, PLPP5, NOXO1, SNRK, C1orf198, THRSP, F3, HTR1B, PTN, DHRS3, GPR12, DCN, IQSEC1, MT-ATP8, NADK, TIMM17A, PDXP, FLOT1, HRH3, DCAKD, ETFB, ERICH1, TMEM38A, FNIP2, EFHD2, MED8, ADCY7, ABLIM2, IMPDH2, CDK2AP2, GRIN3A, LLGL1, GLYR1, NALF1, CMTM5, MYORG, MYO5B, LMBRD2, ANKS1A, LRRC8A, HRK, RAP1GAP, SLC12A9, LMO4, ELAVL3, UNG, MRPL42, RALGDS, ZBTB7C, CAMSAP3, LYPD1, CHRNB2, SLCO1C1, GPC1, PIK3IP1, SPRYD3, RHOB, GABBR2, COMT, OXA1L, GET3, PRAG1, MFGE8, TRHR, ERGIC3, HTR2C, ADCYAP1R1, GRIK1, TNS3, GLDC, RPL10A, CYB561D2, EVA1A, RAB3IL1, TIMM17B, ENHO, TP53I13, GLTP, ACAT2, RPS15, NAGLU, UBE2D1, ISOC1, FZD2, MRPS2, UBL7, MGRN1, GAD2, GASK1A, XXYLT1, WBP1L, HTR3A, PYGB, RASGEF1A, TSPAN9, ECI2, BACC1, CRAT, LHPP, BCL2L11, AKR1B1, TRIM28, NFKBIA, GRM4, SOX8, SPSB3, FAM163B, CDKN1C, UPP2, KCNAB2, NDRG2, SPTB, TUBB3, GALNT14, PTGFRN, LXN, TMSB10, TSPAN15, NUP62CL, TMEM11, CELSR3, SH3GLB2, VWA8, FLII, LAPTM4A, MT1X, SULT1A1, PRDX4, C11orf24, SLC27A1, TTC8, SORD, MAP2K5, FAM20C, SHROOM2, HCFC1R1, EFHD1, DPY19L1, SREBF1, CACNA1G, PRDX6, SCD, NXPH2, LRP4, ANKRD6, SDCCAG8, HLF, PFKM, PLD2, CA5B, ATAT1, OBSL1, NXF1, PLPP3, PLPPR3, DHODH, MMD2, SLC35H1, ERI3, ABCC8, BRMS1L, NDUFS3, ENTREP1, NAGA, SIDT2, PPP1R3G, SAMD14, FADS2, PTPRU, FOXP4, MAF1, CTDSP1, PAQR7, CTSA, IGFBP5, PALD1, CYGB, NSD1, PGAM1, POLR2F, SLC30A3, MOGS, ST3GAL4, LRRN2, SLC27A3, HTRA1, SYNPR, DENND10, WNK2, PSMF1, ACKR1, APRT, KAT2A, ARHGAP33, AJAP1, CTSO, TXNIP, NHSL2, PDPN, CHRM1, THAP4, PLEKHB2, SFXN5, PINK1, MTRFR, NXPH3, SEMA5B, UTRN, DEAF1, TSPAN18, NEURL1B, CELF5, ADPGK, EPHA8, PBX3, CELSR1, PFKL, ALDOC, CAMK2N2, SLC25A23, CROT, CACNA2D2, ORAI1, GTPBP1, ALDH3A2, SLC44A5, MBOAT7, THAP7, MAP3K1, CHST1, CALB2, GLIS2, PURG, CHTF8, PDE2A, DOLPP1, VPS26B, FGFR2, VWC2, ZNF395, MCM6, NRP2, TGFA, SKAP2, ADGRG1, CLDN10, MAPK3, MIF, SLC6A11, IGSF8, FGFR3, ARF5, ITPA, DBP, GNAI3, FCHO1, C2CD2L, TBC1D30, ACTN2, ACADL, ARAP1, CRYZ, ADRM1, ATF6B, TRAF7, SLC52A2, RELL2, NKAIN4, C6orf89, HAP1, RASSF7, IFTAP, ULK1, DENND4B, SEPTIN2, TPPP3, SOCS2, UQCC1, ZDHHC24, VPS13D, TECPR2, DNAJB1, ADCY9, TESK1, TXNDC5, RFXANK, NPC1, TOM1, LRFN4, NME3, BAIAP2, ANAPC13, CHST10, AMDHD2, WFS1, TPBG, B3GAT1, FAM171A1, SNRPA1, CSRP1, TLCD1, MTMR4, NOTCH3, HS3ST1, RPS28, PARD6G, SGCB, ACKR3, RPL29, AURKAIP1, DTX3, ARHGAP44, HTR6, ANXA11, ACOT11, DHX35, EGLN3, ILF3, CASP7, KATNIP, HACL1, CYP46A1, SRRM2, PTGER3, ANAPC11, GAS1, RET, ACSF2, REV3L, FBXO7, RAB3D, ADRA1B, KIF9, RPS20, BRINP2, BLOC1S2, DDAH2, MFAP1, UBE2Q2, EPAS1, AIF1L, TSEN34, CKB, ROGDI, ACSL3, MAN1C1, UBR7, TUBGCP6, DGKZ, ZDHHC12, PAX6, ATP5MC1, CDR2L, NTRK2, P4HA2, SOX21, PAFAH1B3, NT5C3B, UGP2, HMBS, MSRA, TPP1, FBXO2, GSR, ENTPD2, RNF126, MT-CO1, TMBIM6, FADS3, MT-ND5, RIDA, PDE8A, GALNT16, SLC39A12, APMAP, CARS2, DYNLT1, MGLL, KLC4, LY6H, B4GALT7, SERP2, PHC1, SLC35C1, EML6, SLC6A17, MGAT5B, CPT1A, DNM1, MT3, HBP1, NAAA, FOXK2, NSG2, IGFBPL1, MMP15, GRAMD2B, USP11, NTSR1, IYD, LDHB, GPS1, OXTR, SOX1, ANKRD10, ZDHHC5, IGSF11, M6PR, DNAJC4, ATP8A2, SPOUT1, BCAN, PHF1, DNAJC13, HES5, ITM2C, CACNG4, CTNNBL1, ANP32A, VASP, YWHAE, ALDOA, NEK7, PTPRF, JMJD8, LIMS2, IDH2, PKIG, EEIG1, RGS2, SHISA9, PLA2G7, PCMT1, NXPH1, SERF2, LRRC73, CST3, PSMB10, EMX1, CRK, EFNB1, EYA1, ASRGL1, GM2A, TOX3, DEGS1, PPP1R3C, PAQR8, CLMP, PLCH2, SLC32A1, SLC48A1, EMP2, HIGD2A, FBXL15, ATP2B3, TIMP4, CBFA2T3, CREB3L1, NDRG1, FSD1, NADSYN1, RBPMS, PBX4, ZNF511, AKIP1, CCNE1, TBCB, PGS1, CTSB, PRRC1, HCN3, ABHD6, PLBD2, FKBP14, ARX, DHRS13, GORASP2, N4BP3, SCRIB, STOML2, GCAT, DDT, GRK6, PLXND1, VIP, NR2E1, FUCA1, SLC13A3, DCLK3, SDC3, LRRC3, PPP1R14B, NCDN, GAD1, AMOTL2, GLI2, CTSF, NRK, NACC2, GLUL, CHRNA4, ADGRB1, HS6ST1, DELE1, CADM4, HPCAL1, CBLN4, RXFP3, ATP13A2, SCP2, SLC6A1, MAP2K2, CAPZA1, TMEM130, PRSS35, DCAF1, SRSF2, ALDH2, SERTAD2, NT5DC2, TSPAN33, SYNGR3, ZNF467, MTSS2, RGS19, TUBB2A, BAX, ACAA2, SLC66A2, KASH5, MTFP1, VCL, RNF208, ID4, HTR7, PLAAT3, APOE, DLX1, SPARCL1, RNPEPL1, LRP5, INTS7
